Gene lists read by software from the paper's tables and supplementary files (Rummagene). Names were converted to human gene symbols, whatever the organism studied; row order is not kept.

Genes (341): ACAD10 ACD ACSF2 ACTN4 ADCK1 ADD1 ADD3 AEBP2 AKTIP AMMECR1L ANGEL1 ANKRD12 ANKRD13D ANKRD16 ANKRD54 ANXA11 AP1S3 ARID5B ARPC4 ARSA ASH1L ATG4D ATP13A2 ATP2B1 ATPAF2 AZI2 B4GALT7 BAK1 BAZ1A BAZ2A BBS1 BCAS3 BCKDHB BCL2L11 BMS1 BOLA3 BOP1 BRI3BP BRK1 BTBD10 BTD BTG1 BUD13 BYSL C11orf24 C12orf75 C9orf40 CAPN7 CARD10 CARM1 CBX5 CCDC137 CCDC174 CD59 CDC26 CDC42SE2 CDCA4 CDK2AP2 CENPA CEP250 CFAP44 CHKA CHMP1B CHST12 CLASP2 CLDN12 CLDND1 CLHC1 CLTB CMC1 CNNM4 CNOT10 CNPY2 CNPY4 COG8 COMTD1 COPG1 CORO1B CPOX CPSF1 CRIM1 CSDE1 CSTF2 CUX1 DAXX DCAF10 DCAF4 DCTN4 DCTPP1 DDX46 DENND11 DEPDC7 DHX38 DNAAF2 DNAJB1 DNASE1 DST DYNLL1 E2F2 E2F5 EEF1E1 EEF2KMT EIF2AK3 EIF4G3 EIPR1 ELP5 EMC3 EMC9 EPS8L2 ERCC2 EXOC6 FADS1 FAM120B FAM171A2 FAM177A1 FAM20A FAM219A FAM24B FANCD2 FEZ2 FHOD1 FKBP7 FOXO3 FRS2 FSTL3 GAR1 GCNT2 GEMIN6 GFOD2 GINS2 GIT2 GLB1 GLMP GNPNAT1 GNS GPR108 HACD2 HACL1 HBP1 HBS1L HEG1 HGH1 HIP1R HMGA1 HNRNPF HSCB IBA57 IER2 IER3 IFNGR2 IFT20 IGHMBP2 INPP5E JAGN1 KDELR3 KDM2B KDM6A KLHL24 KMT5B LDAH LRRC75A LSM10 LTO1 LYSET MALT1 MAN1B1 MCAT MED8 MEGF9 MEMO1 METTL6 MKRN2 MPPE1 MRPL11 MRPL39 MRPS16 MSH2 MTHFD1 MTMR14 MTMR2 MTRES1 NANOS1 NEMF NFX1 NLK NR2C2 NSRP1 NUDT5 NUSAP1 OGG1 OMA1 OR4F17 ORC2 OXNAD1 P3H1 PAK1IP1 PALLD PAN2 PASK PDCL3 PDE4DIP PEX3 PGM1 PGRMC1 PHPT1 PIGH PIGS PIGW PKMYT1 PKN3 PLK3 PNPLA8 PNRC1 PPARG PPFIA1 PPFIBP1 PPIL1 PPM1G PPP1CA PPP1R16A PPP6R3 PTRH2 RABL6 RAD51B RAD51C RAD9A RAE1 RBM14-RBM4 RBM17 RBM47 RBM4B RBSN RCE1 RDH10 RNASEH2C RNF8 RNMT RNPS1 RPL7L1 RPRD2 RPS16 RPS19 RPS27A RPS6KA4 RPS6KC1 RPS7 RPUSD3 SAC3D1 SAMD4A SCAF11 SDF2 SEC22B SETD5 SHPRH SIK3 SIN3B SLC25A19 SLC29A1 SLC39A11 SLX9 SMC5 SMIM12 SMIM8 SNX8 SRD5A3 SRSF8 SSH3 STAT5B STBD1 STC2 STIM2 STK32C STMP1 STX12 SUMF1 SYNGR2 TADA3 TAF1B TANGO6 TAOK1 TAPT1 TAS2R20 TAS2R31 TATDN2 TBC1D22B TBC1D5 TBC1D8B TBL3 TDP1 TEAD4 TFCP2 THUMPD3 TIGD2 TIMM23 TINF2 TMEM43 TMEM45A TOMM70 TONSL TOP6BL TOR1AIP2 TRIM56 TRMT61A TRMT61B TSPAN3 TTLL5 TVP23B UBAP2L UBE2G1 UBE2J1 UBN2 UCK2 UHRF1 UNC119 UNC93B1 USP10 VHL WDR5 WDR5B WSB1 XPA XPC XRRA1 YBEY YIF1A YOD1 YWHAQ ZCCHC7 ZDHHC24 ZFC3H1 ZFYVE21 ZMYM2 ZMYM5 ZNF48 ZNF519 ZNF562 ZNF581 ZNF593 ZNF749 ZSCAN16 ZXDC
Column: molce-44-9-658-Supple3.xlsx-Sheet1-Supplementary_Table_S6_Genes_significantly_correlated_with_THUMPD3-AS1_expression_expression
Caption: were found to be significantly correlated with THUMPD3-AS1 and LINC01572, respectively, as listed in **Supplementary Tables S6 and S7**

Genes (398): ABHD12 ACADSB ACBD6 ACIN1 ACSS2 ADAMTS6 ADGRE5 AFDN AGAP4 AKAP19 AKIP1 AKIRIN2 ALDH4A1 ALDH6A1 ALKBH3 ANAPC15 ANKLE2 ANKS6 AP1G1 AP1M1 AP4S1 APOO APPL2 ARHGAP5 ARID5A ARL5B ARMC1 ASF1A ATE1 ATF6 ATF7IP2 ATP2A2 ATP6V1E1 ATXN1L ATXN7 B3GLCT BAD BAMBI BAP1 BCL7B BET1 BLOC1S2 BLTP3B BNIP2 BPHL BRD1 BRD3 BRD9 BTAF1 BUD23 C14orf119 C14orf93 C19orf25 C1orf122 CACYBP CAMK2D CC2D1B CCDC134 CCDC24 CCDC32 CCN2 CD302 CDK5RAP2 CDR2 CEP152 CERK CERT1 CHD8 CHIC2 CIAO1 CIAO3 CIC CLPB CMTM7 CMTR1 COA5 COL27A1 COX7B CPLANE1 CRLS1 CSKMT CSNK2A1 CSTF3 CTSS CYB561D2 CYB5D1 CYB5R4 CYP20A1 DAAM1 DCAF11 DCAF16 DDI2 DDT DEDD DENND6A DEPP1 DNAJC16 DNASE1L1 DNASE2 DNMT3B DOC2A DPY19L4 DTYMK DXO EBAG9 EBPL EEA1 EGFL8 EIF2D EIF4EBP2 EMC4 EPB41 EPB41L5 EPC1 EPC2 ERG28 ERGIC1 ERLIN1 ETV5 EXOC2 EXOC6B FASTKD5 FBXW9 FCHSD1 FLII FNDC3A FRK FTL GALNT4 GFM1 GLI4 GSN GUF1 GXYLT1 GZF1 H2BC3 H3C3 HAUS7 HDAC8 HDGFL2 HECTD1 HELLS HFE HIC2 HMGA2 HNRNPDL HNRNPUL2 HPS1 HPS4 HSF4 HSPA1A HSPB1 HTATSF1 HTT HUS1 IDH1 IFT56 IK INO80B INO80D INPPL1 IPMK IQGAP1 JMJD1C JUNB KIAA1958 KPNA3 LCOR LPAR6 LYN MAP3K12 MAPK12 MARCHF7 MARCHF8 MARCKSL1 MEX3D MFHAS1 MGAT5 MGME1 MIER2 MKKS MMD MORC2 MPST MRPL53 MRPS26 MTMR3 MVD MYO1E MYSM1 NAIF1 NANP NAPB NAXE NCAPH2 NDUFA11 NDUFAF5 NDUFB10 NDUFS1 NEK3 NELFE NFKB2 NFKBIL1 NIF3L1 NMB NNT NOL3 NQO2 NRBF2 NSUN4 NUB1 OCRL OXLD1 PALM2AKAP2 PANK3 PATL1 PCED1A PCGF1 PCYT2 PDCD6 PDHA1 PDXK PEG10 PELI1 PEPD PET117 PEX16 PEX2 PFKFB2 PGAP1 PHACTR4 PHOSPHO2 PI4K2B PIGBOS1 PIGQ PIN4 PIP5K1C PKP4 PLA2G12A PLAGL2 PLIN2 PMAIP1 PMS1 PMS2 POLD2 POLR3A POLR3F POT1 PPIE PPIG PPOX PPP2R2D PPP3CB PRKAG1 PRKCI PRKRIP1 PRPF3 PSAT1 PSMA5 QDPR RAB2B RALGAPA2 RAPH1 RBBP9 RBM38 REXO2 RFT1 RGS12 RHOG RIF1 RNF167 RNF185 RPL3 RPS2 RSBN1L RTF1 SANBR SAP130 SAP30L SBF1 SCAMP4 SELENOP SEMA4C SENP3 SERPINB6 SFMBT1 SFSWAP SH3GL1 SHQ1 SHTN1 SLC25A14 SLC25A26 SLC25A32 SLC25A33 SLC39A6 SLC8B1 SLC9A6 SMARCA4 SMPD2 SNF8 SNORC SNX12 SNX30 SNX5 SOAT1 SOX9 SP3 SPATS2L SPECC1L SPNS2 SPOPL SPRYD3 SRD5A1 SRSF11 ST3GAL4 STARD3 STK11 STK35 STK40 STRN3 SUGCT SUGT1 TACC1 TARBP1 TARS1 TASOR TASP1 TBL2 TCF19 TENT4B TEPSIN THAP11 TIAL1 TIGD5 TIPE1 TLK1 TMEM177 TMEM230 TMEM37 TMPPE TOMM7 TOP1 TOR2A TP53BP1 TPD52 TPM4 TPRG1L TPX2 TRIM16 TRIP13 TRIT1 TRMT1L TRMT2B TRPT1 TSC2 TSC22D4 TSPAN17 TSR3 TTC12 TTC21B TTC28 TTF2 TUBA4A TULP4 TXNDC16 UBE2D1 UBL4A UBR3 UBR5 UBXN11 UCHL5 UQCR10 URGCP UTP23 VAV2 VPS41 WAPL WDR59 WDR90 WHR1 ZBTB25 ZBTB34 ZBTB4 ZCCHC3 ZCCHC4 ZDHHC2 ZDHHC6 ZFAND1 ZFAT ZFHX3 ZNF174 ZNF18 ZNF248 ZNF460 ZNF507 ZNF518A ZNF813 ZNF816
Column: molce-44-9-658-Supple4.xlsx-01_supp_table_2eRNA_significant-Supplementary_Table_S7_Genes_significantly_correlated_with_LINC01572_expression
Caption: 400 putative targets of LINC01572 were found to be located in the same TADs (**Supplementary Tables S6 and S7**)

Paper: PMC8490203
